Paper: PMC6195860
Gene lists read by software from the paper's tables and supplementary files (Rummagene). Names were converted to human gene symbols, whatever the organism studied; row order is not kept.

Column: NIHMS964619-supplement-1.docx-3-2
Caption: variables, whereas warmer season and male gender were consistently positively associated with them (see **Supplementary Table 1**)
Genes (17): AKAP10, ANKRD22, APOE, CADM2, CIRSR, CRHR1, CTBP2, DPY19L1, EXOC4, FOXO3, H1-3, PAX5, PBX2, PML, RPP21, SIPA1L1, ZNF165

Column: NIHMS964619-supplement-1.docx-4-Unnamed_2
Caption: variables, whereas warmer season and male gender were consistently positively associated with them (see **Supplementary Table 1**)
Genes (17): AKAP10, ANKRD22, APOE, CADM2, CCDC188, CRHR1, CTBP2, DPY19L1, EXOC4, FTO, MEF2C, MYOM3, NEGR1, PAX5, PBX2, SIPA1L1, TOP6BL

Column: NIHMS964619-supplement-1.docx-5-Unnamed_2
Caption: variables, whereas warmer season and male gender were consistently positively associated with them (see **Supplementary Table 1**)
Genes (8): APOE, CADM2, CALU, EXOC4, HLA-DQB1, PAX5, RPP21, ZNF165

Column: NIHMS964619-supplement-1.docx-6-2
Caption: variables, whereas warmer season and male gender were consistently positively associated with them (see **Supplementary Table 1**)
Genes (11): AKAP10, CADM2, CRHR1, CTBP2, DPY19L1, EXOC4, FOXO3, GATAD2A, H1-3, PML, SIPA1L1

Column: NIHMS964619-supplement-1.docx-7-2
Caption: variables, whereas warmer season and male gender were consistently positively associated with them (see **Supplementary Table 1**)
Genes (7): CADM2, CCNE1, CRHR1, MEF2C, PML, RCOR1, STOML1

Column: NIHMS964619-supplement-1.docx-8-2
Caption: variables, whereas warmer season and male gender were consistently positively associated with them (see **Supplementary Table 1**)
Genes (9): CADM2, CCNE1, CRHR1, FTO, PML, RCOR1, STOML1, TMEM151A, TMEM18

Column: NIHMS964619-supplement-1.docx-9-Gene
Caption: variables, whereas warmer season and male gender were consistently positively associated with them (see **Supplementary Table 1**)
Genes (10): AKAP10, APOE, CADM2, CRHR1, CTBP2, DPY19L1, EXOC4, PAX5, RCOR1, SIPA1L1

Column: NIHMS964619-supplement-1.docx-10-Nearest_gene
Caption: variables, whereas warmer season and male gender were consistently positively associated with them (see **Supplementary Table 1**)
Genes (9): AKAP10, APOE, CADM2, CRHR1, CTBP2, DPY19L1, EXOC4, PAX5, SIPA1L1

Column: nihms964619.nxml--Gene_Nearest_Gene
Caption: loci significantly associated (p < 5 × 10−9) with MVPA (see Figure 1 and **Table 2**)  Summary of polymorphisms identified in the UK Biobank. The beta coefficient units for MVPA are standard deviations of MVPA (MET-minutes/week), after inverse normalization. The beta coefficient unit for acceleration average is milli-gravities. The beta coefficient unit for “Fraction Accel. > 425 mg” is fraction of time. The beta coefficient units for BMI correspond to residualized BMI after inverse normalizationBeta/ORAPOEEXOC4HLA-DQB1C7orf72/SPATA48RPP21ZNF165CADM2PAX5CALUFOXO3CTBP2DPY19L1AKAP10HIST1H1DCTC-436P18.1SIPA1L1GATAD2ACRHR1RIT2/SYT4PML
Genes (17): AKAP10, APOE, CADM2, CALU, CRHR1, CTBP2, DPY19L1, EXOC4, FOXO3, GATAD2A, H1-3, HLA-DQB1, PAX5, PML, RPP21, SIPA1L1, ZNF165
